Gene lists read by software from the paper's tables and supplementary files (Rummagene). Names were converted to human gene symbols, whatever the organism studied; row order is not kept.

Genes (8): CD19, CD200, CD22, CD38, CD5, FCER2, PTPRJ, ZAP70
Column: oncotarget-07-2135.nxml--Markers
Caption: had a positive EBV-DNA test at diagnosis. Median viral concentration was 6.30×10E+4 copies/mL (range, 5.**2**)  The comparison of the expressions of the immunophenotypical markers between EBV-DNA-positive and EBV-DNA-negative CLL subjectsCD19CD23CD5CD20CD22CD200CD148CD38ZAP70

Paper: PMC4811522
